Paper: PMC11787392
Gene lists read by software from the paper's tables and supplementary files (Rummagene). Names were converted to human gene symbols, whatever the organism studied; row order is not kept.

Column: 42003_2025_7595_MOESM1_ESM.pdf-0-Symbol
Genes (31): ARIH1, BCAS2, BRF2, CDC45, CDC7, ERH, FARSA, FSAF1, FTSJ3, LRR1, LSG1, LSM7, MED6, NEDD8, PABPN1, PCBP2, PHB2, POLR3K, PSMA3, PSMC6, RPS11, RPS19, RPS29, SCFD1, SNRNP25, SNRPC, SNW1, SRSF3, SS18L2, SUPT5H, USP39

Column: 42003_2025_7595_MOESM1_ESM.pdf-1-Symbol
Genes (6): ARIH1, FARSA, PABPN1, PHB2, SNRPC, SUPT5H

Column: 42003_2025_7595_MOESM1_ESM.pdf-2-MED6
Genes (5): BCAS2, ERH, LSM7, RPS29, SNW1

Column: 42003_2025_7595_MOESM3_ESM.xlsx-Supplementary_Data_2_1-Supplementary_Data_2_1_Significant_positive_and_negative_correlating_genes_with_risk_score_Spearman_R_0_3_p_0_05
Genes (921): A2M, AAAS, ABCA6, ABCA8, ABCC9, ABI3BP, ABT1, ACTA2, ACVRL1, ACYP1, ADAM19, ADAMTS12, ADAMTS16, ADAMTS2, ADAMTSL2, ADGRA2, ADGRF5, AEBP1, AFAP1, AHSA1, AKAP12, AKAP13, ALKBH1, ALKBH2, ALOX5, ALOX5AP, ALYREF, ANAPC11, ANAPC7, ANGPTL2, ANO6, ANPEP, ANTXR1, ANTXR2, ANXA6, AOC3, APBB2, APEX1, APTX, ARHGAP18, ARHGAP31, ARHGEF17, ARHGEF6, ARMC9, ARSB, ARSI, ASF1B, ATP10A, ATP2B4, ATP5F1D, ATP5MC1, ATP5MC2, ATP5MJ, AURKB, AXL, BABAM1, BANF1, BCL7C, BGN, BHLHE22, BHLHE41, BICC1, BIRC5, BLOC1S1, BMPR2, BOLA1, BOLA3, BTBD19, BUB1B, BYSL, C19orf25, C19orf53, C1QTNF1, C1QTNF7, C1R, C1S, C1orf35, C3, C3AR1, C4A, C5AR1, C7, CAB39, CACNA1C, CACYBP, CALD1, CAMK1G, CASS4, CCDC102B, CCDC59, CCDC69, CCDC80, CCN1, CCN2, CCN4, CCNA2, CCNB1, CCNB1IP1, CCNB2, CCPG1, CCR1, CD14, CD163, CD248, CD302, CD4, CD93, CDC25A, CDC34, CDC45, CDCA3, CDCA4, CDCA5, CDH11, CDH24, CDH5, CDK1, CDK14, CDK15, CDKN3, CDT1, CENPA, CENPM, CFI, CGNL1, CHAC2, CHAF1A, CHEK1, CHEK2, CHI3L2, CHMP4A, CHST11, CHST15, CHTOP, CILP, CILP2, CKS1B, CKS2, CLEC5A, CLMP, CLPP, CMTM3, CNRIP1, COA3, COA5, COIL, COL10A1, COL12A1, COL14A1, COL1A1, COL1A2, COL3A1, COL4A1, COL5A1, COL5A2, COL6A2, COL6A3, COL6A5, COL6A6, COL8A1, COL8A2, COLEC12, COMMD4, COMP, COQ3, COQ6, COX16, COX5A, COX6A1, COX6C, COX8A, CPEB4, CPQ, CPSF4, CPZ, CREB3L1, CREB3L2, CRISPLD2, CSDC2, CSF1, CSF1R, CSRNP1, CSTF3, CTSD, CTSO, CX3CR1, CXCL12, CXCL16, CYBRD1, CYLD, CYP1B1, DAAM2, DAB2, DACT1, DACT3, DBF4, DCAF4, DCHS1, DCXR, DDR2, DDT, DDX39A, DDX49, DDX55, DEPDC1B, DEPP1, DGUOK, DHPS, DHRS4, DHRS4L2, DIPK2B, DIXDC1, DKC1, DLC1, DLGAP5, DMAC2L, DNAAF2, DNAJC19, DNAJC2, DNAJC3, DNPH1, DOCK8, DPP4, DPT, DPY30, DPYSL2, DRAM1, DSCC1, DSE, DUS3L, DUT, DYSF, ECE2, ECM2, ECSIT, EDEM1, EDNRA, EFCAB11, EFCAB14, EFEMP2, EIF3G, ELN, ELOF1, EMC9, EME1, EMILIN1, ENC1, ENG, ENPP2, ENSA, ENY2, EPAS1, ERAL1, ERG28, ERH, ESCO2, ESPL1, ETS1, EVC, EXOSC3, EXOSC4, EXOSC5, EXOSC7, EXOSC9, EZH2, F13A1, F2R, FAM114A1, FAM13C, FAM20A, FAM20C, FANCB, FANCG, FANCM, FAP, FARSA, FASTKD4, FAT4, FAU, FBL, FBLN1, FBLN2, FBLN5, FBN1, FCGR2A, FDX2, FEN1, FGD5, FGF7, FIBIN, FILIP1L, FKBP3, FKBP7, FLAD1, FLI1, FLRT3, FLT1, FMN1, FMOD, FN1, FNDC1, FNDC3A, FNDC3B, FOLR2, FOXP1, FSTL1, G2E3, GADD45GIP1, GALNT10, GAS6, GAS7, GASK1B, GATA6, GDAP1, GEM, GEMIN2, GEMIN6, GFPT2, GGT5, GINS2, GJA5, GLIS2, GLIS3, GLRX5, GMNN, GPATCH4, GPC6, GPRIN3, GREM1, GSTZ1, GTPBP3, GUCY1A2, GXYLT2, H2AX, H2AZ1, HAUS4, HAUS8, HDDC3, HDHD5, HEG1, HELLS, HEPH, HEYL, HGF, HIC1, HMCN1, HMG20B, HMGA1, HNRNPA1, HNRNPC, HNRNPL, HPGDS, HPRT1, HROB, HSD17B10, HSPB7, HSPE1, HSPG2, ICAM1, IFT43, IGDCC4, IGFBP7, IL1R1, IL6ST, ILF2, IMP3, INHBA, INSYN2B, IPO4, IQGAP2, IQSEC1, IRAG1, ISCA2, ISLR, ISM1, ITGA1, ITGA11, ITGA4, ITGA8, ITGAM, ITGAV, ITGB1, ITGB3, ITGB6, ITGBL1, ITPR2, JAK1, JAM2, JCAD, KANK2, KAT2A, KCND3, KCTD12, KIAA1755, KIF15, KIF18B, KIF22, KIF26B, KIFC1, KLF7, KNSTRN, KRI1, L2HGDH, LAMA2, LAMA4, LAMB2, LAS1L, LATS2, LDB2, LDLRAD2, LHFPL2, LIN52, LIN7B, LITAF, LMOD1, LOX, LOXL2, LPL, LRP1, LRR1, LRRC15, LRRC32, LSM2, LSM4, LSM5, LSM7, LTBP2, LYSET, LYVE1, MAGOH, MAN1A1, MAN2B2, MAP4, MAX, MBLAC1, MBNL2, MCM10, MCM7, MEA1, MED19, MED6, MEDAG, MEF2C, METTL17, METTL3, MFAP4, MFSD2B, MICAL2, MICOS13, MIS18A, MITF, MIX23, MMP19, MMP2, MMRN1, MNAT1, MND1, MOXD1, MPHOSPH10, MRC1, MRC2, MRGPRF, MRM1, MRPL11, MRPL12, MRPL16, MRPL2, MRPL24, MRPL27, MRPL35, MRPL4, MRPL40, MRPL46, MRPL51, MRPL52, MRPL55, MRPL57, MRPL58, MRPL9, MRPS11, MRPS21, MRPS23, MRPS26, MRPS33, MRPS9, MS4A2, MSN, MSRB3, MTBP, MTERF3, MTFR2, MTX1, MXRA5, MXRA8, MYADM, MYCT1, MYG1, MYL3, MYL9, MYLK, MZT2A, MZT2B, NAA10, NABP2, NACA, NAT9, NAXE, NCAPH, NDC80, NDNF, NDST1, NDUFA11, NDUFA12, NDUFA6, NDUFA7, NDUFAF8, NDUFB1, NDUFB11, NDUFB7, NDUFB9, NDUFS3, NEDD8, NEK6, NETO1, NGDN, NID2, NIFK, NLRP3, NME1, NNMT, NOL12, NOL7, NOP16, NOP2, NOPCHAP1, NPM3, NR2C2AP, NRL, NRP1, NUAK1, NUDT1, NUF2, NUP35, NUP37, NUP85, NUSAP1, OIP5, OLFML1, OLFML2B, OLFML3, ORC6, OXLD1, P4HA3, PA2G4, PABPN1, PAG1, PAK1IP1, PAM16, PAPSS2, PARP2, PARPBP, PARVA, PBK, PCBP2, PCDH12, PCDHGA12, PCGF1, PCLAF, PDCD5, PDE2A, PDGFRA, PDGFRB, PDSS1, PDZRN3, PEAK1, PECAM1, PES1, PET100, PFDN2, PFDN6, PGR, PHB1, PHB2, PHF5A, PHKG2, PHLDB1, PIF1, PIGH, PIK3CG, PIN1, PIN4, PINK1, PLA2G15, PLA2G5, PLEKHJ1, PLEKHO2, PLN, PLXDC2, PLXNA4, PLXNC1, PLXND1, PMEPA1, PMF1, PMP22, PNMA2, PNN, PODN, PODNL1, POLA2, POLE2, POLR1C, POLR1H, POLR2D, POLR2H, POLR2J, POLRMT, POP5, POP7, POSTN, PPAN, PPM1G, PPP1R35, PQBP1, PRDX2, PRELP, PRICKLE2, PRKG1, PRMT1, PRMT5, PRPF19, PRPF39, PSAP, PSMA3, PSMA4, PSMB3, PSMB4, PSMB5, PSMC6, PSMD4, PSMG4, PTAFR, PTCD3, PTGER2, PTGIR, PTGIS, PTGR2, PTGS1, PTH1R, PTPRB, PTPRE, PTRH2, PTTG1, PUS1, PYM1, QTRT1, RAB31, RACGAP1, RAD51, RAD51AP1, RAD54B, RAE1, RAI2, RAN, RANBP1, RAPGEF2, RARRES2, RASA3, RASGRF2, RASGRP4, RASL12, RBIS, RBM8A, RBMX2, RCAN2, RFC2, RFC4, RFC5, RGS3, RHOJ, RIOK1, RIOX1, RMI2, RNASEH2A, ROS1, RPIA, RPL18, RPL19, RPL30, RPL31, RPL36, RPL36A, RPL36AL, RPL38, RPP21, RPP25L, RPP38, RPP40, RPS15, RPS17, RPS19, RPS21, RPS28, RPS29, RPS7, RPUSD2, RRP9, RTL8A, RTRAF, RUNX2, SAAL1, SAC3D1, SACK1D, SARNP, SCARB2, SCN7A, SCNM1, SDHAF1, SDHAF3, SDR39U1, SEC24A, SECISBP2L, SELENOH, SEMA3C, SERINC1, SERPINA1, SERPINE1, SERPING1, SF3A2, SF3B4, SFRP2, SFXN3, SGCD, SGIP1, SGMS2, SGTA, SH2B3, SH3PXD2B, SHROOM4, SIGLEC9, SIRPA, SIRT6, SIVA1, SKA3, SLC12A4, SLC22A3, SLC24A3, SLC27A5, SLC31A2, SLC41A2, SLC43A2, SLCO2B1, SLIRP, SLIT3, SMAD7, SMIM3, SMPD1, SMUG1, SNED1, SNRPA, SNRPB, SNRPC, SNRPD1, SNRPD2, SNRPD3, SNRPE, SNRPF, SNRPG, SNU13, SNW1, SOD3, SPARC, SPC24, SPON1, SPRYD4, SRRT, SRSF1, SRSF2, SRSF3, SRSF7, SRSF9, SSBP1, SSC5D, SSH1, SSPN, ST6GALNAC6, STAB1, STARD13, STARD8, STXBP1, SUCLG1, SUMO2, SURF2, SUSD1, SUV39H1, SVEP1, SYNC, SYNE1, SYNPO, TACO1, TADA2A, TAF5, TAGLN, TARBP2, TBC1D2B, TBCA, TBCC, TBX5, TBXAS1, TCF21, TDP1, TEDC2, TFAP4, TGFBI, TGFBR2, TGM2, TGOLN2, THBS1, THBS2, THEMIS2, THOP1, THUMPD2, THY1, TIE1, TIMCC, TIMM10, TIMM13, TIMM17B, TIMM29, TIMM44, TIMM8A, TIMM8B, TIMM9, TIMP2, TIMP3, TINAGL1, TIPIN, TK1, TLR7, TM6SF1, TMA7, TMEM119, TMEM161A, TMEM177, TMEM204, TMEM216, TMEM223, TMPO, TNFSF12, TNS1, TNS3, TOMM22, TOMM40, TPP1, TPRKB, TRAIP, TRANK1, TRIR, TRMT1, TRMT5, TRMT61A, TROAP, TRPV2, TSEN54, TSHZ3, TSPAN2, TSPAN4, TUFM, UBA52, UBE2C, UBE2S, UBE2T, UBL3, UBL5, UNC5B, UNC5C, UNG, UQCC2, UQCC3, UQCC6, UQCR10, UQCR11, USP39, VASN, VCAN, VCPKMT, VDR, VGLL3, VIM, VPS25, VPS72, VRK1, VSIG4, VSIR, VSTM4, WBP1L, WDHD1, WDR18, WDR74, WDR75, WDR83, WDR83OS, WDR89, WNT2, WWC2, XRCC3, YDJC, YJU2, ZBTB47, ZC3H8, ZCCHC24, ZEB1, ZEB2, ZFP36L2, ZHX1-C8orf76, ZNF121, ZNF366, ZNF521, ZNF57, ZNF77, ZNHIT3, ZWINT

Column: 42003_2025_7595_MOESM3_ESM.xlsx-Supplementary_Data_2_2-Supplementary_Data_2_2_Gene_expression_zscore_in_the_EMT_PI3K-AKT_signaling_focal_adhesion_and_TGF-β_signaling_pathways
Genes (489): ABI3BP, ACACA, ACTA2, ACTB, ACTG1, ACTN1, ACTN2, ACTN3, ACTN4, ACTR2, ACTR3, ACVR1, ADAM12, ADCY2, AKT1, AKT1S1, AKT2, AKT3, ANPEP, AP2M1, APC, APLP1, AREG, ARF1, ARHGAP35, ARHGAP5, ARHGDIA, ARID4B, ARPC3, ATF1, BAD, BASP1, BCAR1, BCAR3, BCL2, BDNF, BGN, BIRC2, BIRC3, BMP1, BMP2, BMPR1A, BMPR2, BRAF, CAB39, CAB39L, CADM1, CALD1, CALR, CALU, CAMK4, CAP2, CAPG, CAPN2, CAV1, CAV2, CAV3, CCND1, CCND2, CCND3, CD44, CD59, CDC42, CDH1, CDH11, CDH2, CDH6, CDK1, CDK2, CDK4, CDK9, CDKN1A, CDKN1B, CDKN1C, CFL1, CHAD, CLTC, COL11A1, COL11A2, COL12A1, COL16A1, COL1A1, COL1A2, COL2A1, COL3A1, COL4A1, COL4A2, COL4A4, COL4A6, COL5A1, COL5A2, COL5A3, COL6A1, COL6A2, COL6A3, COL6A6, COL7A1, COL8A2, COLGALT1, COMP, COPA, CRK, CRKL, CRLF1, CSNK2B, CTHRC1, CTNNB1, CXCL1, CXCL12, CXCL6, CXCL8, CXCR4, DAB2, DAPP1, DCN, DDIT3, DIAPH1, DKK1, DOCK1, DPYSL3, DST, DUSP3, E2F1, ECM1, ECM2, ECSIT, EDIL3, EFEMP2, EGF, EGFR, EIF4E, ELK1, ELN, EMP3, ENG, ENO2, ERBB2, FAP, FAS, FASLG, FBLN1, FBLN2, FBLN5, FBN1, FBN2, FERMT2, FGF17, FGF2, FGF22, FGF6, FKBP1A, FLNA, FLNB, FLNC, FLT1, FLT4, FMOD, FN1, FNTA, FOXC2, FSTL1, FSTL3, FUCA1, FURIN, FYN, FZD8, GADD45A, GADD45B, GAS1, GEM, GJA1, GLIPR1, GNA14, GNGT1, GPC1, GPX7, GRB2, GREM1, GSK3B, HDAC1, HGF, HIPK2, HRAS, HSP90B1, HTRA1, IBSP, ID1, ID2, ID3, IFNGR2, IGF1, IGF1R, IGFBP2, IGFBP3, IGFBP4, IL15, IL2RG, IL32, IL4, IL6, ILK, INHBA, IRAK4, ITGA1, ITGA10, ITGA11, ITGA2, ITGA2B, ITGA3, ITGA4, ITGA5, ITGA6, ITGA7, ITGA8, ITGA9, ITGAV, ITGB1, ITGB3, ITGB4, ITGB5, ITGB6, ITGB7, ITGB8, ITPR2, JUN, JUNB, KDR, KLF10, LAMA1, LAMA2, LAMA3, LAMA4, LAMA5, LAMB1, LAMB2, LAMB3, LAMB4, LAMC1, LAMC2, LAMC3, LCK, LEFTY2, LGALS1, LOX, LOXL1, LOXL2, LRP1, LRRC15, LTBP2, LUM, MAGEE1, MAP2K1, MAP2K3, MAP2K6, MAP3K7, MAPK1, MAPK10, MAPK3, MAPK8, MAPK9, MAPKAP1, MATN2, MATN3, MCM7, MEST, MET, MFAP5, MGP, MKNK1, MKNK2, MMP1, MMP14, MMP2, MMP3, MSX1, MXRA5, MYD88, MYL10, MYL11, MYL12A, MYL12B, MYL2, MYL5, MYL7, MYL9, MYLK, MYLK2, MYLK3, NCK1, NCOR2, NFKBIB, NGF, NID2, NNMT, NOD1, NOG, NOTCH2, NT5E, NTM, OXTR, P3H1, PAK1, PAK2, PAK3, PAK4, PAK6, PARVA, PARVB, PARVG, PCOLCE, PCOLCE2, PDGFA, PDGFB, PDGFC, PDGFD, PDGFRA, PDGFRB, PDK1, PDLIM4, PDPK1, PFN1, PFN2, PGF, PIK3CA, PIK3CB, PIK3CD, PIK3CG, PIK3R1, PIK3R2, PIK3R3, PIK3R5, PIKFYVE, PIN1, PIP5K1C, PITX2, PLA2G12A, PLAUR, PLCB1, PLCG1, PLOD1, PLOD2, PLOD3, PMEPA1, PMP22, POSTN, PPIB, PPM1A, PPP1CA, PPP1CB, PPP1CC, PPP1R12A, PPP1R15A, PPP2R1B, PRKAA2, PRKAG1, PRKAR2A, PRKCA, PRKCB, PRKCG, PRRX1, PTEN, PTHLH, PTK2, PTPN11, PTX3, PVR, PXN, QSOX1, RAB31, RAC1, RAC2, RAC3, RAF1, RALB, RAP1A, RAP1B, RAPGEF1, RASGRF1, RELN, RGS4, RHOA, RHOB, RIPK1, RIT1, ROCK1, ROCK2, RPS6KA1, RPS6KA3, RPTOR, SAT1, SCG2, SDC1, SDC4, SERPINE1, SERPINE2, SERPINH1, SFN, SFRP1, SFRP4, SGCB, SGCD, SGCG, SHC1, SHC2, SHC3, SHC4, SKI, SKIL, SLA, SLC20A1, SLC2A1, SLC6A8, SLIT2, SLIT3, SMAD1, SMAD2, SMAD3, SMAD6, SMAD7, SMURF1, SMURF2, SNAI2, SNTB1, SOS1, SOS2, SPARC, SPOCK1, SPP1, SPTBN1, SQSTM1, SRC, STAT2, TAGLN, TBK1, TFPI2, TGFB1, TGFBI, TGFBR1, TGFBR3, TGIF1, TGM2, THBS1, THBS2, THBS3, THBS4, THEM4, THY1, TIAM1, TIMP1, TIMP3, TJP1, TLN1, TLN2, TNC, TNFAIP3, TNFRSF11B, TNFRSF12A, TNFRSF1A, TNN, TNR, TNXB, TPM1, TPM2, TPM4, TRAF2, TRIB3, TRIM33, TSC2, UBE2D3, UBE2N, VASP, VAV1, VAV2, VAV3, VCAM1, VCAN, VCL, VEGFA, VEGFB, VEGFC, VIM, VTN, VWF, WIPF1, WNT5A, WWTR1, XIAP, YWHAB, ZYX
